Paper: PMC11706152
Source: Rummagene, which extracts columns of genes from supplementary tables. Genes are given as human symbols even where the study used another organism, and not in the table's order.

Column: 40478_2024_1921_MOESM1_ESM.xlsx-ST2-Unnamed_1
Genes (89): ABCG2 ADGRB2 ADGRG2 AMIGO2 ANGPTL6 ATAD3C ATP2A1 C3 CADM4 CAMSAP3 CCDC8 CDH22 CMPK2 CNDP2 DDX60 DDX60L DGLUCY DHX58 DIXDC1 EIF2AK2 ELMO2 ENO4 FAIM2 FCGR3A FHOD3 GAL3ST4 GDPD4 HERC5 IFI27 IFI44 IFI44L IFI6 IFIH1 IFIT1 IFIT3 IFNL3 INTS1 KAZN KCNA3 KRT83 LAP3 MAPK15 MPZ MX1 MYO7A NCALD NEURL1B NHERF1 NLRC3 NLRC5 NPAS3 OAS1 OAS2 OAS3 OPTN OSBPL6 P2RY1 PARP12 PARP9 PCED1B PDPN PNMA3 RIGI RIPOR3 RNF213 RSAD2 SHFL SLC6A9 SP110 SPATA13 STAT1 STOX2 TAPT1 TJP1 TLR1 TMEM255A TRIM14 TRPM2 TSPAN33 TTLL10 TTLL9 TYMP UBE2L6 USP18 WIPF2 XAB2 XAF1 ZCCHC3 ZDHHC11

Column: 40478_2024_1921_MOESM1_ESM.xlsx-ST2-Unnamed_5
Genes (34): ADSS1 BAHD1 BCOR CABP7 CALM3 CERK CISH CLIC3 CRLF1 DCTN1 DOK4 EPHB6 ESYT3 GCGR GMPS GRB7 GRIN2D HYAL3 ITGA5 JPH4 KDM5B LPL P3H3 PGAP4 PHTF2 PLXNA3 PTMS RFLNB RNF207 SEMA6B SH2D5 TEAD3 UXS1 ZNF852

Column: 40478_2024_1921_MOESM1_ESM.xlsx-ST4-Survival_associated_genes
Genes (1032): A1BG AACS ABCA2 ABCC2 ABHD13 ABHD18 ABL1 ABRAXAS1 ACAP3 ACHE ACKR2 ACO1 ACP7 ACSM1 ADAMTS20 ADAR ADGRA2 ADGRB2 ADGRG4 ADORA1 ADRA2B AFG1L AGAP1 AGO1 AGR2 AGR3 AIMP1 AK6 AKAP11 AKAP7 AKR1C4 AKR1C8 ALLC ALOXE3 ANAPC10 ANAPC4 ANGPT1 ANKAR ANKHD1 ANKUB1 AP5M1 APBA1 APEH APOBEC3A ARHGAP1 ARHGAP15 ARHGAP23 ARHGAP42 ARHGEF3 ARHGEF7 ARL15 ARMC10 ARPC4-TTLL3 ARSF ASNSD1 ASPA ATG4C ATG5 ATOH1 ATP1A3 ATP5F1D ATP6V0A4 BAIAP2L2 BAP1 BATF BAX BCAP29 BCL6 BEND2 BICC1 BICD1 BMP5 BNIP5 BOLA2B BPIFB2 BSX BTBD1 BTF3L4 BTLA BZW1 C2CD4A C9 CA10 CABP7 CACNA1I CAMKMT CAPN13 CAPN6 CAPS2 CASK CASP14 CASQ2 CATSPER4 CBX3 CCDC120 CCDC138 CCDC144A CCDC170 CCDC178 CCDC194 CCDC42 CCDC47 CCDC73 CCDC83 CCK CCL13 CCL14 CCL16 CCL20 CD244 CD83 CD8B CD93 CD96 CDC16 CDC42SE1 CDH19 CDK6 CEACAM3 CEBPZOS CELF4 CEPT1 CERS3 CETN2 CFAP298 CFAP53 CFAP69 CFHR1 CGB5 CHCHD3 CHMP4C CHP2 CHPF2 CHRNA3 CHRNA5 CHRNA6 CHRNA7 CHST3 CHST9 CIB3 CIBAR1 CIITA CIMAP3 CITED1 CKLF-CMTM1 CLCN3 CLDN11 CLDN9 CLEC11A CLEC17A CLEC1B CLIP3 CLTC CMC4 CMKLR2 CNN1 CNOT12 CNTN2 CNTNAP3B COG6 COL23A1 COL6A5 COQ8A COX6B2 CPLX4 CPNE3 CPZ CRB3 CREG2 CRTC2 CRX CRYGA CSAG3 CSF3 CSH2 CSNK2A1 CSPG4 CSPP1 CST6 CTAGE15 CTSE CUL4A CWH43 CXCL5 CXCR6 CXXC5 CYB561D2 CYP11B2 CYP4A11 CYP4F2 CYP4F8 CYP4Z1 DAZL DBF4 DBT DBX2 DCAF13 DCAF16 DCTN1 DDAH2 DDIT4 DDX18 DDX60L DEFB136 DENND2B DEPDC4 DERL3 DEXI DHX30 DIP2B DKC1 DMGDH DNAH8 DNAI4 DNAJA1 DNAJC3 DNMT3A DOK3 DOK5 DPH6 DPP7 DPP8 DPPA5 DPY19L4 DPYS DRD1 DSG1 DST DTD1 DTYMK DUSP21 DVL3 DYNC1LI2 DYNC2H1 DYNC2I1 DYNC2LI1 EBLN1 EDARADD EEF1AKMT1 EEIG1 EFCAB10 EFCAB6 EFHC1 EFHC2 EIF3M EIF5 ELAPOR1 ELF1 ELFN1 ELMOD1 EML3 ENDOD1 ENDOG ENO4 ENPP6 EPG5 EPHA6 EPHB4 EPYC ERBB2 ERLIN2 ERVK3-1 ESPNL ETFA ETFBKMT EVX1 EXOC1 FAAP20 FAM171A2 FAM180A FAM181B FAM184B FAM221A FAM221B FAM236C FAM240A FAM24A FAM25G FAM3B FAM47A FANCC FANCD2OS FANK1 FASTK FASTKD1 FASTKD2 FBLIM1 FBN1 FBXL13 FBXL15 FBXO25 FBXO46 FBXW5 FEZF2 FGA FGD1 FGF12 FGF14 FGL2 FKBP1B FMR1NB FNTA FOXD4L5 FOXH1 FOXI3 FOXN1 FOXP4 FRG2B FRMD8 FRMPD2 FSCB FSD1L FSIP2 FXR2 FXYD2 FXYD6-FXYD2 FZD9 G6PC2 GABRA1 GABRB2 GABRR1 GALE GALNT8 GAS2L1 GATAD1 GATAD2B GBA3 GCFC2 GCG GFI1B GFRA3 GGT5 GGTLC1 GJA1 GJA3 GJB1 GJC2 GKN1 GLDC GLMP GLT8D2 GLYAT GLYATL1 GMPPB GNAT3 GNAZ GNG7 GOLGA7 GOLGA8N GPAA1 GPALPP1 GPC6 GPIHBP1 GPR21 GPR62 GPSM1 GPT GRID2 GRK7 GRP GTF2F2 H1-0 H1-6 H2AP H2BC18 H6PD HADHB HAO2 HBD HCN4 HES2 HES7 HEYL HIBCH HMCN2 HMGB1 HMGN2 HMX2 HNF4G HOGA1 HOXA1 HOXB7 HOXC9 HOXD13 HRK HSD3B1 HSDL2 HSFX1 HSFX4 HSPD1 HTR1B HTR7 HYAL2 ICA1 ICE2 ICOS IDO1 IFNAR1 IFNL2 IFNL3 IFT46 IFT56 IFT88 IGFL2 IGSF6 IL12B IL17B IL1RAPL1 IL2 IL2RG ILKAP IMPA1 INSYN2B INTS8 INTU IP6K1 IP6K3 IPO5 ISM2 ITCH ITFG1 ITPRID1 ITPRIPL2 KANK4 KATNAL1 KCNB2 KCNC1 KCNK15 KCNK9 KCNMA1 KCNQ5 KCTD16 KERA KHDRBS1 KIF2A KIF6 KIR3DL3 KLC4 KLF14 KLHL27 KLK6 KLRC3 KLRD1 KMT2D KPNA3 KPNA7 KRAS KRT14 KRT24 KRT4 KRT40 KRT6A KRT72 KRT73 KRT74 KRT77 KRT80 KRT82 KRT85 KRTAP4-4 KRTAP5-5 KRTAP5-6 KRTAP9-9 LAMA1 LAMB3 LARP1B LBP LBX2 LCE2C LCE5A LDB2 LDB3 LDHC LEMD1 LETMD1 LGALS9B LHX9 LIAS LIPC LIPK LIPM LNX1 LPAR6 LPIN1 LPO LRMDA LRRC7 LRRC75B LRRD1 LRRN3 LRRTM3 LSM6 LY75 LYPD4 LYZL4 LZTS2 MAB21L3 MAB21L4 MAGEB2 MAGEC2 MAGIX MAGT1 MAL MALRD1 MANEAL MAP2K2 MAP2K3 MAP3K10 MAP3K9 MAP4K2 MAP6D1 MAPK11 MAS1 MATN1 MBNL2 MC3R MC4R MCL1 MCM2 MCMDC2 MCTP1 MCTP2 MED27 MEPE MESP1 METTL13 MEX3A MFAP3 MGAM MGAM2 MGAT5B MICALL1 MICU2 MIPEP MISFA MITF MKLN1 MKX MLIP MLLT3 MMP11 MMP17 MMP24OS MMP27 MNS1 MOBP MOGAT2 MORN2 MORN5 MPPED1 MRPL19 MS4A5 MS4A6E MS4A8 MST1 MTAP MTMR11 MTMR6 MTRF1 MYBPC1 MYCBP2 MYF6 MYH14 MYL1 MYL12A MYO10 MYO18A N4BP2 NAA15 NAA16 NAALADL2 NACC2 NAF1 NAT16 NBN NCAPD2 NCKIPSD NDP NDUFAF6 NDUFB6 NDUFS1 NECAB1 NEDD1 NEDD4L NEK1 NEU3 NF1 NFKB1 NFKBIL1 NFX1 NFYB NINJ2 NLK NLRP2B NLRP4 NME1-NME2 NMUR2 NOL11 NOTCH2NLC NOXA1 NOXRED1 NPAP1 NPFFR1 NPY5R NR2C2 NR5A1 NT5C3A NUDT9 NUP188 NUP210L NUSAP1 NWD2 NXNL2 OARD1 ODF1 ODF2L OIT3 OLFM4 OOEP OPALIN OPN1LW OPRPN OR10H1 OR11H12 OR11H7 OR13A1 OR1I1 OR1N1 OR2A12 OR2B11 OR2J1 OR2L3 OR2T11 OR2T4 OR4D11 OR4F16 OR51A7 OR51V1 OR5AU1 OR5B12 OR5B2 OR5H15 OR5L1 OR5T1 OR6B1 OR6B2 OR6B3 OR6C3 OR6K3 OR7D4 OR8G3 OR8S1 OSBP2 OTC OTP OTUD6A P2RX7 P2RY1 P2RY2 PADI1 PAGE2 PAGE4 PAGE5 PAH PALM PANK2 PANX3 PAPOLB PAQR9 PARN PARP15 PARP4 PAX9 PCDHA3 PCDHA4 PCDHA5 PCDHA7 PCDHA8 PCDHGB1 PCED1B PCNA PDCL2 PDE2A PDE3A PDE4B PDHB PDK1 PEX3 PGC PHACTR3 PHB2 PHF2 PIBF1 PIGBOS1 PIGP PIH1D2 PIK3C3 PKNOX2 PLAA PLCE1 PLD3 PLPP7 PLXNA3 PLXNA4 PMF1 PMS1 PNMA8B PNMT PNO1 POLI POLL POM121L2 POMK PORCN POU3F2 POU4F2 PPARG PPIL1 PPP1R14A PPP1R37 PPP1R42 PPP2CB PPP2R5C PRADC1 PRAMEF10 PRAMEF11 PRAMEF17 PRAMEF19 PRAP1 PRDM6 PRELID3B PRIM2 PROB1 PRPF40A PRR15 PRR30 PRRC2B PRSS16 PSG9 PSMB4 PSMC6 PSME3 PTAR1 PTCHD1 PTGFR PTPRZ1 PUS10 PUS7 QRFPR QTMAN RAB23 RABL6 RAD54L2 RAF1 RALGAPB RANBP2 RARA RASA4 RASGRF1 RASL12 RAX RB1 RBAK RBM10 RCN3 REEP1 REPS2 REX1BD REXO1 RFPL4A RGPD1 RGS8 RHOD RIC8B RIGI RIMBP3C RIMS4 RIPK2 RIPK4 RMC1 RNASE3 RND3 RNF123 RNF180 RNF207 RNF208 RNF26 RNF6 RNFT1 RNPEPL1 RPAP3 RPL21 RSL24D1 RSPO2 RTCA RTN2 RTN4R RUSC1 RWDD4 RXRG SACS SAGE1 SAMD3 SAMD7 SAMD9 SBK1 SCARA5 SCCPDH SCGB1D2 SCGN SCIMP SCN7A SCN8A SCYL2 SDC1 SDF4 SEC14L3 SELE SEMA4A SEPTIN12 SEPTIN3 SEPTIN8 SERPINA11 SERPINA4 SETDB1 SF3A2 SH2D1B SH3BP5L SH3GL2 SH3KBP1 SH3PXD2A SHCBP1L SHF SHISA3 SHISAL2A SHISAL2B SIRPD SLC16A2 SLC22A12 SLC22A24 SLC25A31 SLC25A51 SLC30A3 SLC35A1 SLC36A4 SLC39A12 SLC41A1 SLC46A3 SLC66A2 SLX4IP SMCO2 SMCO4 SMIM21 SMIM3 SMR3A SNAP23 SOFU1 SOHLH1 SOX3 SOX6 SP8 SPACA6 SPAG1 SPAG16 SPATA31A6 SPATA31D1 SPATA7 SPDYE9 SPIN3 SPINK2 SPINK4 SPMIP10 SPMIP8 SPOCK3 SPRR1A SPRR3 SPZ1 SRBD1 SRD5A3 SRL SSBP4 SSRP1 SSX5 STAP1 STEAP1B STK32B STMN2 STX10 STX16 STX8 STXBP3 SUCLA2 SUGT1 SYT16 TAAR5 TAC1 TACR1 TAFA3 TARM1 TASP1 TBC1D26 TBC1D28 TBC1D3I TBXA2R TCF21 TCP11X2 TDRD7 TDRP TEF TENT5B TENT5D TERB2 TESK2 TEX101 TEX9 TGDS TGFB1I1 THAP7 THUMPD2 TLL2 TLR7 TMEFF1 TMEM141 TMEM151B TMEM156 TMEM165 TMEM174 TMEM203 TMEM213 TMEM215 TMEM221 TMEM250 TMEM37 TMEM40 TMEM50B TMEM52B TMEM62 TMEM86B TMPRSS12 TMSB15B TNFRSF10A TNFRSF13C TNFSF13B TNFSF14 TNNT2 TNRC18 TOGARAM1 TOMM34 TP53I13 TP63 TPD52 TPH2 TPM4 TPRX1 TRAF7 TRAK1 TRERF1 TRIB1 TRIM15 TRIM49C TRIM51 TRIM51G TRIM63 TRIM64B TRNP1 TSPAN16 TTLL6 TXNIP TYR UBE2NL UBE2U UBXN2B UBXN4 UFC1 UFM1 UGGT2 UGT2B11 UGT3A1 UGT3A2 UNC45B UPK1A USP17L15 USP19 USP40 VGLL3 VPS72 VSTM2B VXN WDR41 WDR75 WDR83OS WDTC1 WNK2 WNT4 WRN WRNIP1 WWP1 XPNPEP3 XRN2 XYLT1 YIPF1 ZAR1L ZBED2 ZBTB22 ZBTB47 ZBTB7A ZC2HC1A ZC3H7B ZCCHC24 ZDHHC21 ZDHHC8 ZFP90 ZHX1 ZIC3 ZNF136 ZNF181 ZNF2 ZNF20 ZNF254 ZNF284 ZNF385D ZNF471 ZNF556 ZNF566 ZNF606 ZNF709 ZNF846 ZNG1F ZNRD2 ZNRF3 ZSWIM3 ZXDC

Column: 40478_2024_1921_MOESM1_ESM.xlsx-ST5-Unnamed_1
Genes (131): AASDH ABAT ABCG5 ACO1 AGBL2 AKAP11 AMIGO2 AMZ2 ANK2 ANKFN1 APC AQP4 ARHGEF33 ARMC2 ARNT2 ARR3 BCO2 BICD1 BLTP1 CATIP CC2D2A CEP126 CFAP61 CFAP70 CHORDC1 CRIP3 CSPP1 DDX60 DDX60L DIXDC1 DNAAF1 DNAH5 DNAI4 DNAJA1 DPP8 DYNC2H1 DZANK1 ECT2L EFHC1 EIF2AK2 ELMO2 ERCC4 EXOC1 FAR1 FBXL13 FBXO30 FEM1C FSD1L GLDC GRIA1 HEATR5A HERC5 HERC6 HSPA4L HSPA8 HYDIN ICA1L IFIT1 IFT46 INTS2 INTU IQUB IRAG2 JAKMIP2 JRKL KIAA1958 KIF2A KIF5A KLHL32 LONP2 LRGUK LRRC34 MAK MAP1B MAPK10 MAPK15 MYCBP2 N4BP1 NEK1 NME5 NPHP1 OARD1 P2RY1 PAPOLB PGGT1B PIH1D2 PIK3C2A PPIL6 PPM1K PREPL PTPRZ1 RANBP6 RDX RFX3 RIGI RNF146 RNF180 RSPH3 RUFY3 SANBR SCIN SCYL2 SERAC1 SESN1 SIDT1 SIRAL1 SLC1A1 SLC38A6 SNCAIP SNX18 SPAG1 SPAG9 SYTL3 TDRP TMEM237 TNIK TRIM36 TTLL9 UBE4A UBL3 UBR2 UBR5 WDFY3 ZC3HAV1 ZDHHC17 ZFP90 ZFYVE16 ZNF404 ZNF418 ZNF586 ZNF846

Column: 40478_2024_1921_MOESM1_ESM.xlsx-ST5-Unnamed_5
Genes (83): ADAMTS1 ADAMTS4 ADGRA2 ANGPTL2 ARF1 ARNT BGN BMF CABP7 COL1A1 COL1A2 COL3A1 CRABP2 DOK4 EBP EPHA2 ETV3 FOSB FURIN GGCT GJC2 GLMP GLUL GMPPA GPT GPX4 GRB7 GRWD1 GUK1 H3-3A H6PD HSPG2 IBA57 IRF2BP2 ITGA5 JUN KCNJ12 KIRREL1 LAMC1 LARGE2 LHFPL6 LMNA MCL1 MESP1 MKNK2 MMP11 MMP14 MMP17 MROH6 MXRA8 NCSTN NENF NRBP1 NRTN PKN3 PMF1 POMGNT1 PRR5 PTH1R QSOX1 RAB13 RECQL4 RNF207 RSPO3 RSPO4 SBNO2 SCAMP3 SEMA3F SETDB1 SH3BP5L SHC1 SKI SLC29A1 SLC33A2 SMARCD2 ST3GAL4 TBX1 TMC6 TNFRSF13C TTYH3 UBE2Q1 VWA1 ZBTB7B
